Gene lists read by software from the paper's tables and supplementary files (Rummagene). Names were converted to human gene symbols, whatever the organism studied; row order is not kept.

Genes (242): ACE, ACHE, ADH1A, ADH1B, ADH1C, ADORA2A, ADRA1A, ADRA1B, ADRA1D, ADRA2A, ADRA2B, ADRA2C, ADRB1, ADRB2, AHR, AKR1B1, AKR1C1, AKR1C3, AKT1, ALB, ALOX5, AMY2A, AR, BAK1, BAX, BCHE, BCL2, BCL2L1, BDNF, BIRC5, BMPR1B, BOK, BRAF, CA2, CASP3, CASP9, CAT, CCL13, CCNA2, CCNB1, CCND1, CD40LG, CD80, CD86, CDH1, CDK13, CDKN3, CES1, CETP, CFTR, CHEK1, CHRM1, CHRM2, CHRM3, CHRM4, CHRM5, CHRNA7, CHUK, CLDN4, CNR1, COL1A1, COMT, CRP, CTNNB1, CTSD, CXCL10, CXCL11, CYCS, CYP17A1, CYP19A1, CYP1A1, CYP1A2, CYP1B1, CYP2A6, CYP2B6, CYP2C19, CYP2C8, CYP2C9, CYP2D6, CYP3A4, CYP3A5, DNMT1, DNMT3A, DPP4, DRD1, DRD2, EDN1, EGF, EGFR, EIF3L, ELANE, ELK1, ERBB2, ESR1, ESR2, F10, F2, F3, F7, FABP2, FLT1, FOS, GABRA1, GABRA2, GABRA5, GABRA6, GAP43, GHRHR, GJA1, GRIK2, GSK3B, GSTM1, GSTP1, HDAC3, HIF1A, HMGCR, HMOX1, HSD17B1, HSP90AB1, HTR2A, HTR3A, ICAM1, IDO1, IFNG, IGF1, IGF1R, IGF2, IKBKB, IL10, IL2, IL4R, IL6, INS, IRS1, ITGB2, ITGB3, JAK2, JAK3, JUN, KCNA4, KCNMA1, KDM1A, KDR, LAS1L, LBP, LMNB1, LTA4H, MAOA, MAOB, MAP3K7, MAPK1, MAPK10, MAPK14, MAPK3, MAPK8, MCL1, MDM2, MET, MGAM, MKI67, MMP1, MMP2, MMP3, MMP9, MPO, MTOR, MUC1, NCOA2, NF1, NFE2L2, NOS2, NOS3, NR1I2, NR3C1, NR3C2, NR5A1, NR5A2, NT5E, NTRK2, OPRD1, OPRM1, PCNA, PDE3A, PDE5A, PGR, PIK3CA, PIK3CG, PIM1, PLAT, PLAU, PLG, PNLIP, PON1, PPARA, PPARG, PRKACA, PRKCB, PRSS1, PRSS3, PTEN, PTGER3, PTGES, PTGIS, PTGS1, PTGS2, PTPN6, RAF1, RB1, RELA, REN, RHOA, RXRA, RXRB, SELE, SERPINC1, SERPINE1, SIRT1, SLC2A4, SLC6A2, SLC6A4, SLPI, SNAI2, SOD1, SOD2, SP1, SPP1, STAT1, STAT3, SULT1A1, SULT1E1, TGFB1, TGFB1I1, TIMP1, TNF, TNFRSF1B, TOP1, TOP2A, TP53, VCAM1, VDR, VEGFA, XDH
Column: Table_10.xlsx-Sheet1-Unnamed_1
Caption: network is presented in Figure 8B. The potential compounds and targets are listed in **Supplementary Table 10**  The potential compounds and targets  Click here for additional data file

Genes (95): ACHE, ADH1A, ADH1B, ADH1C, ADRA1A, ADRA1B, ADRA1D, ADRA2A, ADRA2B, ADRB1, ADRB2, AKR1B1, ALOX5, AR, ATP5F1B, BAK1, BAX, BCL2, BCL2L1, BID, BIK, BMF, BOK, CASP8, CCNA2, CCND1, CD40LG, CDK13, CHEK1, CHRM1, CHRM2, CHRM3, CHRM4, CHRNA7, CYP1A1, DPP4, DRD1, EDN1, ERBB2, F10, F2, GABRA1, GABRA5, GABRA6, GHRHR, GRIK2, GRIN1, GSK3B, HNF4A, HSP90AB1, HTR2A, IRF1, IRF3, ITGB2, KCNA4, KCNMA1, LDHA, MAOA, MAOB, MAPK1, MMP2, MMP8, NCOA2, NOS2, NOS3, NPEPPS, NR3C2, OPRM1, PDE3A, PIK3CG, PIM1, PIPOX, PKIA, PLAU, POR, PPARD, PPARG, PPIA, PRKACA, PRSS1, PRSS3, PSMD3, PTGS1, PTGS2, RXRA, SELE, SELP, SLC6A2, SOD1, TIMP1, TLR2, TLR4, TOP2A, TRPC3, VEGFA
Column: Table_4.xlsx-Sparganium_stoloniferum-TARGET
Caption: Compounds and targets from of major Chinese herbs for endometriosis treatment are listed in **Supplementary Table 4**  The major compounds and targets from of major Chinese herbs for endometriosis treatment  Click here for additional data file

Genes (154): ACHE, ACTB, ADCY2, ADH1A, ADH1B, ADH1C, ADRA1A, ADRA1B, ADRA1D, ADRA2A, ADRA2B, ADRA2C, ADRB1, ADRB2, AHSA1, AKR1B1, AKT1, ALOX5, AMY2A, APP, AR, BCL2, BCL2L1, BDNF, BIRC5, CA2, CASP3, CCNA2, CCND1, CD5L, CDK13, CDKN3, CETP, CHEK1, CHRM1, CHRM2, CHRM3, CHRM4, CHRNA2, CHRNA7, CHUK, CITED1, CKM, CLDN4, CMBL, COL1A1, COL3A1, CPB2, CPT1A, CRAT, CRP, CRYZ, CTNNB1, CTSD, CXCL10, CXCL11, CYP1A1, CYP1B1, CYP2C8, DHCR7, DIO1, DPP4, DRD1, DRD2, EDN1, EGFR, EIF3L, ELANE, ELK1, ENOX1, ENPEP, ESR1, ESR2, F10, F2, FABP1, FABP5, FASLG, FASN, FCER2, FLT1, FOLH1, FOS, GABBR1, GABRA1, GABRA2, GABRA6, GLIPR2, GLRA1, GRIN3A, GRM1, GSTA1, GSTA2, GSTM2, HIRA, HK2, HMGCR, HSP90AB1, IGF1R, IL10, IL4R, IL6, JUN, KCNA4, KDR, MAOA, MAOB, MAPK14, MPO, NCF1, NCOA2, NOS3, NR3C1, OPRD1, OPRM1, PCK1, PCNA, PCOLCE, PCYT1A, PDE3A, PGR, PIK3CG, PKIA, PKLR, PLA2G2E, PLAT, PLG, PLK1, PNMT, PNP, PON1, PPARG, PRKACA, PRKCG, PRKCZ, PRSS1, PRSS3, PTEN, PTGER3, PTGES, PTGIS, PTGS1, PTGS2, RXRA, SLC6A2, SLC6A4, TFF1, TGFB1, TOP2A, TP53, TYR, TYRP1, UCP2, UCP3
Column: Table_4.xlsx-Salvia_miltiorrhiza_Bunge-TARGET

Genes (58): ACHE, ADH1B, ADH1C, ADRA1A, ADRA1B, ADRA2A, ADRA2C, ADRB1, ADRB2, AR, BCL2, CA2, CCNB1, CDKN3, CHRM1, CHRM2, CHRM3, CHRNA2, CHRNA7, CYP2C8, DPP4, EIF3L, ESR1, F10, F2, GABRA1, GABRA2, GABRA5, GABRA6, GRIK2, HSP90AB1, IL6, LTA4H, MAOA, MAOB, NCOA2, NOS3, NR3C1, NR3C2, PDE3A, PGR, PIK3CG, PRKACA, PRSS1, PTGS1, PTGS2, PTPN6, RB1, REN, RHOA, RUNX1T1, RXRA, SLC6A2, SLC6A4, TEP1, TNF, TOP2A, TP53
Column: Table_4.xlsx-Curcuma_phaeocaulis_Valeton-TARGET

Genes (56): ADH1C, ADRA1A, ADRA1B, ADRA1D, ADRA2A, ADRA2B, ADRB1, ADRB2, AKR1B1, AR, BAX, BCL2, CASP3, CASP8, CASP9, CHRM1, CHRM2, CHRM3, CHRM4, CHRNA2, CHRNA7, CYP2C8, DRD1, ESR1, F10, GABRA1, GABRA2, GABRA5, HSP90AB1, HTR2A, HTR3A, JUN, KCNA4, LTA4H, MAOA, MAOB, MAP1S, NCOA2, NOS2, NOS3, NR3C1, NR3C2, OPRM1, PDE3A, PGR, PIK3CG, PLAU, PON1, PRKACA, PRKCA, PTGS1, PTGS2, RXRA, SLC6A2, SLC6A4, TGFB1
Column: Table_4.xlsx-Angelica_sinensis_Oliv_Diels-TARGET

Genes (49): ADH1B, ADH1C, ADRA1A, ADRA1B, ADRB1, ADRB2, BAX, BCL2, CASP3, CASP8, CASP9, CHRM1, CHRM2, CHRM3, CHRM4, CHRNA2, CHRNA7, CYP2C8, DRD1, GABRA1, GABRA2, GABRA5, GABRA6, HSP90AB1, HTR2A, JUN, KCNA4, MAOA, MAOB, MAP1S, NCOA2, NR3C2, OPRM1, PDE3A, PGR, PIK3CG, PON1, PRKACA, PRKCA, PRSS3, PTGS1, PTGS2, PTPN6, PYGM, RXRA, SLC6A2, SLC6A4, TGFB1, TOP2A
Column: Table_4.xlsx-Prunus_persica_L_Batsch-TARGET

Genes (217): ABCA2, ABCC2, ACACA, ACHE, ACP3, ADH1A, ADH1B, ADH1C, ADRA1A, ADRA1B, ADRA1D, ADRA2A, ADRA2B, ADRA2C, ADRB1, ADRB2, AHR, AHSA1, AKR1B1, AKR1C3, AKT1, ALOX5, AMY2A, AR, ATP2C1, BAX, BCL2, BCL2L1, BDNF, BIRC5, BTK, CASP3, CASP8, CASP9, CAT, CAV1, CCK, CCL13, CCNB1, CCND1, CD40LG, CD86, CDK13, CDKN3, CETP, CHEK2, CHRM1, CHRM2, CHRM3, CHUK, CITED1, CLDN4, COL1A1, CRP, CRYZ, CTSD, CXCL10, CXCL11, CXCL2, CXCL8, CYP1A1, CYP1A2, CYP1B1, CYP3A4, CYP3A43, DCAF5, DIO1, DNPEP, DPP4, DRD1, DUOX2, E2F1, E2F2, EDN1, EGF, EGFR, EIF3L, ELK1, ENOX1, ENPEP, ERBB2, ERBB3, ESR1, F10, F2, F3, F7, FABP1, FASLG, FASN, GABRA1, GABRA2, GAP43, GCG, GFAP, GJA1, GSK3B, GSTM1, GSTM2, GSTP1, HAS2, HIF1A, HMGCR, HMOX1, HSF1, HSP90AB1, HSPA5, HSPB1, ICAM1, IFNG, IGF1R, IGF2, IGFBP3, IKBKB, IKBKG, IL10, IL1R1, IL2, IL6, INS, INSR, IRF1, JUN, KCNA4, LPL, LTA4H, MAOA, MAOB, MAPK1, MAPK8, MGAM, MGST1, MMP1, MMP2, MMP3, MMP9, MPO, MUC1, MYC, NCF1, NCOA2, NFE2L2, NKX3-1, NOS2, NOS3, NPEPPS, NQO1, NR1I2, NR1I3, NR3C2, NTRK2, ODC1, PAM, PARP1, PCOLCE, PDX1, PGA4, PGR, PIK3CG, PLAT, PLAU, PLG, PON1, POR, PPARA, PPARD, PPARG, PPP3CA, PRKACA, PRKCA, PRKCB, PRSS1, PRSS3, PSMD3, PTEN, PTGER3, PTGS1, PTGS2, PTPN6, PYY, RAC1, RAF1, RASA1, RASSF1, RB1, RBP2, RELA, RUNX1T1, RUNX2, RXRA, SCD, SELE, SELP, SERPINE1, SLC2A1, SLC2A4, SLC6A2, SLPI, SOAT1, SOD1, SPP1, STAT1, SULT1E1, TEP1, TGFB1, THBD, TNF, TOP2A, TP53, TRPC3, TRPM2, TYRP1, UCP2, UCP3, VCAM1, VEGFA, XDH
Column: Table_4.xlsx-Paeonia_suffruticosa_Andrews-TARGET

Genes (313): AADAT, AARS1, ABAT, ABCC2, ACAA1, ACADSB, ACE, ACHE, ACY1, ADH1A, ADH1B, ADH1C, ADH7, ADRA1A, ADRA1B, ADRA1D, ADRA2A, ADRA2B, ADRA2C, ADRB1, ADRB2, ADSS1, AGXT, AGXT2, AHCY, AHR, AKR1B1, AKR1C1, ALAS1, ALAS2, ALDH18A1, ALDH1A1, ALDH1B1, ALDH2, ALDH4A1, ALDH5A1, ALDH9A1, ALDOA, ALOX5, ALPG, AMD1, AMT, AMY2A, ANXA3, APOB, APRT, ARF1, ARF4, ARG1, ARG2, ASL, ATP2C1, ATP5F1A, AZIN1, BAAT, BAK1, BAX, BCHE, BCL2, BHMT, BHMT2, C5AR1, C8G, CASP3, CASP8, CASP9, CAT, CBR1, CBS, CCND1, CD86, CDC25B, CHDH, CHRM1, CHRM2, CHRM3, CHRM4, CHRNA2, CHRNA7, CKM, CLYBL, CMBL, COX5A, CPA1, CPB2, CRYZ, CTH, CTNNB1, CTSB, CTSD, CYP1A1, CYP1B1, CYP2A6, CYP2B6, CYP2C8, CYP3A4, DAO, DCXR, DEFB4A, DGAT2, DHODH, DHRS11, DMPK, DRD1, EGLN1, ELANE, ENOX1, ESR1, F10, F13A1, F2, F3, F7, FKBP1A, FOLH1, FOS, GABRA1, GABRA2, GABRA5, GABRA6, GABRB1, GABRB3, GAMT, GATM, GBA2, GCAT, GCH1, GCLM, GGT5, GLDC, GLRA1, GLRA3, GLS2, GLUD1, GLUD2, GLYAT, GM2A, GNMT, GOT2, GPHN, GPI, GPT2, GRIN1, GRIN2C, GRIN3A, GSR, GSTA1, GSTA2, GSTM1, GSTM4, GSTO1, GSTP1, GSTZ1, GUSB, HAGH, HAO1, HARS1, HAS2, HDAC8, HDC, HIRA, HMGCR, HMOX1, HS3ST3A1, HSD17B1, HSD17B8, HSP90AB1, HTR2A, HTR3A, ICAM1, IFNB1, IKBKB, IKBKG, IL10, IL2, IL6, IRF3, ITPK1, IVL, JUN, KCNA4, KYAT1, LCMT1, LCT, LDHA, LDHB, LPL, LTA4H, MAOA, MAOB, MAP1S, MAPK3, MAT1A, MAT2A, MCAT, ME1, ME2, METAP2, MGAM, MGMT, MMP12, MMP3, MMP8, MMUT, MPO, MTTP, MUC1, NAGS, NCOA2, NDUFS1, NDUFS8, NDUFV1, NFE2L2, NFS1, NOS1, NOS3, NPL, NR1H4, NR3C2, NT5M, OAT, OAZ3, OPRM1, PAFAH1B3, PBLD, PC, PCCA, PDE3A, PDHB, PDXP, PFKFB1, PFKFB4, PFKM, PGD, PGR, PHOSPHO1, PIK3CG, PIPOX, PKIA, PKLR, PKM, PLA2G1B, PLA2G2A, PLA2G2E, PLAU, PNMT, PNP, PON1, PPARA, PPIA, PPP3CA, PRDX2, PRKACA, PRKCA, PRKCB, PRKCG, PRKCZ, PRSS3, PSMA1, PTGER3, PTGS1, PTGS2, PYCR1, PYCR2, PYGL, PYGM, QRSL1, RASGRF1, RDH11, RDH13, RDH5, RELA, REN, RIOX1, RNASE1, RRM1, RXRA, SCLY, SDHA, SELP, SERPINA1, SERPINE1, SERTAD3, SHMT1, SHMT2, SI, SIRT5, SLC25A10, SLC25A12, SLC25A13, SLC25A29, SLC36A1, SLC6A2, SLC6A4, SOD1, SPR, SRC, SULT2B1, TGFB1, TGM3, TLR2, TLR4, TNF, TNFSF13B, TREH, TRPC3, TRPM2, TRPM5, TRPV4, TXNRD1, UROD, WARS1, XDH
Column: Table_4.xlsx-Cinnamomum_cassia_L_J_Presl-TARGET

Genes (49): ADH1B, ADH1C, ADRA1B, ADRB1, AKT1, AMY2A, AR, BCHE, BCL2, CA2, CD80, CD86, CHRM1, CHRM2, CHRM3, COL1A1, CTSD, CXCL8, CYP2C8, DHCR7, DUOX2, GABRA1, GABRA2, GABRA5, GABRA6, HSP90AB1, IL10, IL6, NCOA2, NR3C1, NR3C2, PCYT1A, PDE3A, PGR, PIK3CG, PLA2G1B, PRSS3, PTEN, PTGS1, PTGS2, PYGM, RELA, RHO, RXRA, SLC67A1, TKT, TNF, TNFRSF1B, TOP2A
Column: Table_4.xlsx-Wolfiporia_extensa_Peck_Ginns-TARGET

Genes (47): ADRA1A, ADRB2, AHR, AKR1B1, AKT1, ALOX12, APOD, BCL2, CA2, CAT, CCNB1, CHRM2, CHRM3, CHRNA7, CYCS, DPP4, EGLN1, ESR1, FABP5, GABRA1, GABRA2, GSK3B, GSTA1, GSTA2, GSTM1, GSTM2, HAS2, HSP90AB1, HTR2A, IGF1R, IL6, KCNA4, LBP, MAOA, MAOB, MAPK14, MPO, NFATC1, NOS2, NOX5, NR3C2, PGR, PIK3CG, PLAU, PRKACA, PTGS1, SLC6A2
Column: Table_4.xlsx-Paeonia_lactiflora_Pall-TARGET

Genes (92): ACHE, ADH1A, ADH1B, ADH1C, ADRA1A, ADRA1B, ADRA1D, ADRA2A, ADRA2B, ADRA2C, ADRB1, ADRB2, AKR1B1, AR, BTK, CAT, CCNA2, CDK13, CETP, CHEK1, CHRM1, CHRM2, CHRM3, CHRNA2, CRP, CYP1A1, CYP2C8, DNPEP, DPP4, DRD1, ELANE, ERBB2, ESR1, ESR2, F10, F2, F7, FABP1, FOS, GABRA1, GABRA2, GABRA5, GABRA6, GCG, GSK3B, HMGCR, HSP90AB1, HTR2A, HTR3A, IGF1R, INS, KCNA4, KCNMA1, KDR, LPL, LTA4H, MAOA, MAOB, MAPK14, MPO, NCOA2, NOS2, NOS3, NR3C1, NR3C2, NTRK2, PDE3A, PGR, PIM1, PKIA, PLAU, PLG, PON1, PPARA, PPARD, PPARG, PRKACA, PRKCB, PRSS3, PTGS1, PTGS2, RAC1, RBP2, RXRA, SELP, SERPINE1, SLC6A2, SLC6A4, SOD1, TNF, TOP2A, TRPM5
Column: Table_4.xlsx-Conioselinum_anthriscoides_H_B-TARGET

Genes (158): ACHE, ACP3, ADH1A, ADH1B, ADH1C, ADRA1A, ADRA1B, ADRA1D, ADRA2A, ADRA2B, ADRA2C, ADRB1, ADRB2, AHR, AKR1B1, AKT1, ALDH3A1, ALOX5, AR, BAX, BCL2, BCL2L1, BIRC5, BTK, CA2, CASP3, CASP8, CASP9, CAT, CCNA2, CCNB1, CD40LG, CDK13, CDKN3, CETP, CHEK1, CHEK2, CHRM1, CHRM2, CHRM3, CHRM4, CHRNA7, CRP, CTSD, CXCL8, CYP1A2, CYP1B1, CYP2C8, CYP3A4, DNPEP, DPP4, DRD1, DRD2, DRD3, EGFR, ERBB2, ERBB3, ESR1, ESR2, F10, F2, F3, F7, FABP1, FLT1, FOS, GABRA1, GCG, GRM1, GSK3B, GSTM1, GSTM2, GSTP1, HAS2, HIF1A, HMGCR, HMOX1, HSP90AB1, HSPA5, HTR2A, HTR3A, ICAM1, IGF1R, IKBKG, IL10, IL2, IL6, INS, INSR, JUN, KCNA4, KCNMA1, KDR, LPL, LTA4H, MAOA, MAOB, MAPK1, MAPK14, MGAM, MMP1, MMP2, MMP3, MMP9, MPO, NCOA2, NFE2L2, NOS2, NOS3, NQO1, NR1I2, NR1I3, NR3C2, NTRK2, ODC1, OPRD1, OPRM1, PARP1, PDE10A, PDE3A, PGR, PIK3CG, PIM1, PKIA, PLAT, PLAU, PLG, PON1, POR, PPARA, PPARD, PPARG, PRKACA, PRKCA, PRKCB, PRSS1, PRSS3, PTGER3, PTGS1, PTGS2, PTPN6, RAF1, RBP2, RXRA, RXRB, SELE, SERPINE1, SLC6A2, SLC6A4, SOD1, SULT1E1, TGFB1, TNF, TOP2A, TP53, VCP, VEGFA, XDH
Column: Table_4.xlsx-Corydalis_yanhusuo_Y_H_Chou-TARGET

Genes (68): ADH1A, ADH1B, AGXT, AKR1C1, AKR1C3, ALB, ALOX5, AOC3, APAF1, BCHE, BCL2L1, BIRC5, CASP7, CD40LG, CHEK2, CRAT, CRP, CTNNB1, CYP19A1, CYP2D6, CYP2E1, CYP3A4, DIO1, DNPEP, EGFR, ERBB2, ERBB3, FASN, GLIPR2, HNF4A, HSPA5, IKBKB, JAK1, KDR, MAPK1, MAPK8, MGAM, MMP1, MMP10, MMP3, NQO1, NR1I2, NR1I3, NR3C1, NTRK2, PARP1, PCK1, PKIA, PKLR, PKM, PLK1, POR, PPARA, PPARD, PPARG, PRSS3, PTGES, PTGIS, RAC1, RAF1, SELE, SELP, SERPINE1, SFN, SRC, SULT1E1, TOP2A, XDH
Column: Table_4.xlsx-Carthamus_tinctorius_L-TARGET

Genes (235): ABAT, ABCA2, ACACA, ACHE, ACP3, ADH1A, ADH1B, ADH1C, ADRA1A, ADRA1B, ADRA1D, ADRA2A, ADRA2B, ADRA2C, ADRB1, ADRB2, AHR, AHSA1, AKR1B1, AKR1C1, AKT1, ALOX5, APOB, AR, ATP5F1B, AZIN1, B4GALT1, BAP1, BARD1, BAX, BCHE, BCL2, BCL2L1, BIRC5, C5AR1, CASP3, CASP8, CASP9, CAT, CAV1, CCL13, CCNA2, CCNB1, CCND1, CD40LG, CD5L, CDK13, CDKN3, CHEK1, CHEK2, CHRM1, CHRM2, CHRM3, CHRNA7, CHUK, CLDN4, COL1A1, COL3A1, CPT1A, CRP, CTSD, CXCL10, CXCL11, CXCL2, CXCL8, CYP1A1, CYP1A2, CYP1B1, CYP21A2, CYP2A6, CYP2C8, CYP3A4, DCAF5, DIO1, DPP4, DUOX2, E2F1, E2F2, ECE1, EGF, EGFR, EIF3L, ELK1, EP300, ERBB2, ERBB3, ESR1, ESR2, F10, F2, F3, F7, FCER2, FOS, GABBR1, GABRA1, GABRA2, GABRA5, GABRA6, GADD45A, GATM, GCLM, GGT5, GHRHR, GJA1, GRIK2, GRIN1, GSK3B, GSTA2, GSTM1, GSTM2, GSTP1, HAS2, HIF1A, HK2, HMGCR, HMOX1, HSD3B1, HSF1, HSP90AB1, HSPA5, HSPB1, ICAM1, IFNG, IGF1, IGF1R, IGFBP3, IKBKG, IL10, IL2, IL4R, IL6, INS, INSR, IRF1, ITGB2, JUN, KCNA4, LARS1, LRP5, LTA4H, MAN2A1, MAOA, MAOB, MAPK1, MAPK14, MGAM, MKI67, MMP1, MMP2, MMP3, MMP9, MPO, MT2A, MTTP, MYC, NCF1, NCOA2, NFE2L2, NOS2, NOS3, NPEPPS, NQO1, NR1I2, NR1I3, ODC1, OLR1, P4HB, PARP1, PCOLCE, PCYT1A, PDE3A, PGR, PIK3CG, PIM1, PKIA, PLAT, PLAU, PON1, POR, PPARA, PPARD, PPARG, PPARGC1B, PRKACA, PRKCA, PRKCB, PRSS1, PRSS3, PSMD3, PTEN, PTGER3, PTGS1, PTGS2, PTPN6, PYGM, RAD51, RAF1, RASA1, RASSF5, RB1, RBM45, RELA, RHO, RHOA, RUNX1T1, RUNX2, RXRA, SELE, SERPINE1, SIRT1, SLC22A5, SLC2A4, SLC6A2, SLC6A4, SOD1, SOD2, SPP1, STAT1, SULT1E1, TBXA2R, TFF1, TGFB1, TGFB1I1, THBD, TNF, TOP2A, TP53, TRPM2, TRPM5, TYRP1, VCAM1, VCP, VEGFA, XDH
Column: Table_4.xlsx-Astragalus_mongholicus_Bunge-TARGET

Genes (244): ABCA2, ACACA, ACHE, ACP3, ADCY8, ADH1A, ADH1B, ADH1C, ADRA1A, ADRA1B, ADRA1D, ADRA2A, ADRA2C, ADRB1, ADRB2, AHR, AHSA1, AKR1B1, AKR1C1, AKR1C3, AKT1, ALOX5, AMY2A, AOC3, APOA1, APP, AR, BAX, BCL2, BCL2L1, BIRC5, BTK, CA2, CASP3, CASP7, CASP8, CASP9, CAT, CAV1, CCL13, CCNA2, CCNB1, CCND1, CD40LG, CDK13, CDK4, CDKN3, CHEK1, CHEK2, CHRM1, CHRM2, CHRM3, CHRM4, CHRM5, CHRNA2, CHRNA7, CHUK, CLDN4, COL1A1, COL3A1, COMT, CRP, CTSD, CXCL10, CXCL11, CXCL2, CXCL8, CYP1A1, CYP1A2, CYP1B1, CYP2C8, CYP3A4, DCAF5, DIO1, DPP4, DRD1, DRD2, DRD3, DUOX2, E2F1, E2F2, EDN1, EGF, EGFR, EIF3L, ELK1, ERBB2, ERBB3, ESR1, ESR2, F10, F2, F3, F7, FASN, FOS, FTMT, GABRA1, GABRA2, GABRA5, GABRA6, GJA1, GLIPR2, GRIK2, GSK3B, GSTM1, GSTM2, GSTP1, GUSB, HAS2, HEY1, HIF1A, HK2, HMOX1, HSF1, HSP90AB1, HSPA5, HSPB1, HTR2A, HTR2C, HTR3A, ICAM1, IFNB1, IFNG, IGF1R, IGFBP3, IKBKB, IKBKG, IL10, IL2, IL4, IL4R, IL6, INSR, IRF1, JUN, KCNA4, KCNMA1, KDR, LRP1, LTA4H, MAOA, MAOB, MAP1S, MAPK1, MAPK14, MAPK8, MCL1, MDM2, MET, MGAM, MMP1, MMP2, MMP3, MMP9, MPO, MYB, MYC, NCF1, NCOA2, NFE2L2, NFKB1, NOS2, NOS3, NPEPPS, NQO1, NR1I2, NR1I3, NR3C2, NUF2, ODC1, OLR1, OPRD1, OPRM1, PARP1, PCNA, PCOLCE, PDE3A, PFKM, PGR, PIK3CG, PIM1, PKLR, PLA2G2E, PLAT, PLAU, PLG, PON1, POR, PPARA, PPARD, PPARG, PPP3CA, PRKACA, PRKCA, PRKCB, PRKCG, PRKCZ, PRSS1, PRSS3, PSMD3, PTEN, PTGER3, PTGES, PTGIS, PTGS1, PTGS2, PTPN6, PYGM, RAC1, RAF1, RASA1, RASSF5, RB1, RELA, REN, RHOA, RUNX1T1, RUNX2, RXRA, RXRB, SELE, SELP, SERPINE1, SLC2A4, SLC6A2, SLC6A4, SLPI, SOD1, SPP1, STAT1, SULT1E1, TEP1, TGFB1, THBD, TNF, TOP2A, TP53, TPO, TYR, TYRP1, VCAM1, VEGFA, XDH
Column: Table_4.xlsx-Cyperus_rotundus_L-TARGET

Genes (207): ABCA2, ACACA, ACHE, ACP3, ADH1A, ADH1B, ADH1C, ADRA1A, ADRA1B, ADRA1D, ADRA2A, ADRA2B, ADRA2C, ADRB1, ADRB2, AHR, AHSA1, AKR1B1, AKT1, ALOX5, AR, BAK1, BAX, BCL2, BCL2L1, BIRC5, C5AR1, CA2, CASP3, CASP8, CASP9, CAV1, CCL13, CCNB1, CCND1, CD40LG, CDK13, CDKN3, CHEK2, CHRM1, CHRM2, CHRM3, CHRM4, CHRNA2, CHRNA7, CHUK, CLDN4, COL1A1, COL3A1, CRP, CRYZ, CTSD, CXCL10, CXCL11, CXCL2, CXCL8, CYP1A1, CYP1A2, CYP1B1, CYP2B6, CYP2C8, CYP2E1, CYP3A4, DCAF5, DIO1, DPP4, DRD1, DUOX2, E2F1, E2F2, EGF, EGFR, EIF3L, ELK1, ERBB2, ERBB3, ESR1, ESR2, F10, F2, F3, F7, FCER2, FOS, GABRA1, GABRA2, GABRA5, GABRA6, GJA1, GSK3B, GSTA1, GSTA2, GSTM1, GSTM2, GSTP1, HAS2, HIF1A, HK2, HMGCR, HMOX1, HSF1, HSP90AB1, HSPA5, HSPB1, HTR2A, HTR3A, ICAM1, IFNB1, IFNG, IGF1R, IGFBP3, IKBKG, IL10, IL2, IL4R, IL6, INSR, IRF1, IRF3, JUN, KCNA4, KCNMA1, LCT, LTA4H, MAOA, MAOB, MAP1S, MAPK1, MAPK10, MAPK14, MAPK3, MGAM, MMP1, MMP2, MMP3, MMP9, MPO, MT2A, MYC, NCF1, NCOA2, NFE2L2, NKX3-1, NOS2, NOS3, NPEPPS, NQO1, NR1I2, NR1I3, NR3C1, NR3C2, ODC1, OPRM1, PARP1, PCOLCE, PDE3A, PGR, PIK3CG, PKIA, PLAT, PLAU, PON1, POR, PPARA, PPARD, PPARG, PRKACA, PRKCA, PRKCB, PRSS1, PSMD3, PTEN, PTGER3, PTGS1, PTGS2, PTPN6, RAF1, RASA1, RASSF5, RB1, RELA, REN, RHOA, RUNX1T1, RUNX2, RXRA, SELE, SERPINE1, SI, SLC2A4, SLC6A2, SLC6A4, SOD1, SPP1, STAT1, SULT1E1, TGFB1, THBD, TLR4, TNF, TOP2A, TP53, TRPM5, TXNRD1, VCAM1, VEGFA, XDH
Column: Table_4.xlsx-Commiphora_myrrha_T_Nees_Engl-TARGET

Genes (60): ADGRD1, ADORA1, ADORA2A, AR, BCHE, BCL2, CCL2, CES1, CFTR, CYP19A1, CYP1A1, CYP1A2, CYP1B1, CYP2A6, CYP2B6, CYP2C19, CYP2C8, CYP2C9, CYP2D6, CYP2E1, CYP3A4, CYP3A5, CYP3A7, EBP, ESR1, ESR2, ESRRG, FABP2, FMO1, FMO3, GNRHR, HSD3B2, KCNH2, KLK3, LHCGR, NR1I2, NR3C1, NR3C2, NT5E, PDE4A, PDE4B, PDE5A, PGR, PLAT, PPARA, PPARG, PTGS1, PTGS2, SHBG, SLC15A1, SRD5A1, SULT1A1, THBD, TNF, UGT1A1, UGT1A10, UGT1A3, UGT1A9, UGT2B4, UGT2B7
Column: Table_9.xlsx-Sheet1-Unnamed_5
Caption: database of conventional drugs. The drug targets of endometriosis conventional treatment are listed in **Supplementary Table 9**  Drug targets of endometriosis conventional treatment  Click here for additional data file

Genes (170): ADA, AHR, AKR1B1, AKR1C1, AKR1C3, AKT1, ALB, ALOX5, AMY2A, APOA1, AR, BAK1, BAX, BCL2, BCL2L1, BDNF, BIRC5, BOK, CASP3, CASP9, CAT, CCNA2, CCNB1, CCND1, CD40LG, CD80, CD86, CDKN1A, CETP, CHRNA7, CHUK, CLDN4, COL1A1, COMT, COX5A, CPB2, CRP, CTNNB1, CTSD, CXCL1, CXCL10, CXCL11, CYCS, CYP19A1, CYP1A1, CYP1A2, CYP1B1, CYP2D6, CYP2E1, CYP3A4, DPP4, DRD2, EDN1, EGF, EGFR, ELANE, ELK1, ERBB2, ESR1, ESR2, F2, F3, FASLG, FOS, GAP43, GHRHR, GJA1, GSK3B, GSTM1, GSTP1, HIF1A, HMGCR, HMOX1, HSD17B1, ICAM1, IFNG, IGF1, IGF1R, IGF2, IGFBP3, IL10, IL1B, IL2, IL4, IL6, INS, ITGB2, ITGB3, ITPK1, JAK1, JUN, KDR, MAPK1, MAPK14, MAPK3, MAPK8, MCL1, MDM2, MET, MGMT, MGST1, MKI67, MMP1, MMP12, MMP2, MMP3, MMP9, MPO, MUC1, MYC, NCOA1, NCOA2, NF1, NFE2L2, NFKB1, NOS1, NOS2, NOS3, NR3C1, NTRK2, OPRM1, PCNA, PGR, PIK3CG, PLAT, PLAU, PLG, PLK1, PON1, PPARA, PPARG, PRDX2, PRKCB, PTEN, PTGER3, PTGES, PTGIS, PTGS1, PTGS2, RAF1, RB1, RELA, REN, RHOA, RXRA, SELE, SERPINE1, SIRT1, SLC2A4, SLC6A4, SLPI, SOD1, SOD2, SPP1, SRC, STAT3, SULT1E1, TGFB1, TGFB1I1, TIMP1, TLR2, TNF, TNFRSF1B, TNFSF13B, TOP2A, TP53, TPO, VCAM1, VEGFA, XDH
Column: Table_7.xlsx-Sheet1-Table_7_The_targets_of_endometriosis-associated_genes_that_coincided_with_those_of_Chinese_herbs
Caption: targets of endometriosis-associated genes that coincided with those of Chinese herbs are showed in **Supplementary Table 7**  The targets of endometriosis-associated genes that coincided with those of Chinese herbs  Click here for additional data file

Genes (512): AADAT, AARS1, ABAT, ABCA2, ABCC2, ABHD12, ABHD12B, ABHD13, ACAA1, ACACA, ACADSB, ACHE, ACOT1, ACOT2, ACOT4, ACOT6, ACP3, ACTB, ACY1, ADA, ADCY2, ADCY8, ADH1A, ADH1B, ADH1C, ADH7, ADRA1A, ADRA1B, ADRA1D, ADRA2A, ADRA2B, ADRA2C, ADRB1, ADRB2, ADSS1, AGXT, AGXT2, AHR, AHSA1, AKR1B1, AKR1C1, AKR1C3, AKT1, ALAS1, ALAS2, ALB, ALDH18A1, ALDH1A1, ALDH1B1, ALDH2, ALDH4A1, ALDH5A1, ALDH9A1, ALOX12, ALOX5, AMY2A, ANXA3, AOC3, APAF1, APOA1, APOB, APOD, APP, AR, ARG2, ASL, ATP2C1, AZIN1, B4GALT1, BAAT, BAK1, BAP1, BARD1, BAX, BCHE, BCL2, BCL2L1, BDNF, BHMT2, BID, BIK, BIRC5, BMF, BOK, BTK, C5AR1, CA2, CALCR, CASP3, CASP7, CASP8, CASP9, CAT, CAV1, CCK, CCL13, CCNA2, CCNB1, CCND1, CD40LG, CD5L, CD80, CD86, CDC25B, CDK13, CDK4, CDKN1A, CDKN3, CETP, CHDH, CHEK1, CHEK2, CHRM1, CHRM2, CHRM3, CHRM4, CHRM5, CHRNA2, CHRNA7, CHUK, CITED1, CKM, CLDN4, CLYBL, CMBL, COL1A1, COL3A1, COL7A1, COMT, COX5A, CPB2, CPT1A, CRAT, CRP, CRYZ, CTNNB1, CTSD, CXCL1, CXCL10, CXCL11, CXCL2, CXCL3, CXCL8, CYCS, CYP19A1, CYP1A1, CYP1A2, CYP1B1, CYP21A2, CYP2A6, CYP2C8, CYP2D6, CYP2E1, CYP3A4, CYP3A43, DCAF5, DECR1, DHCR7, DHFR, DHODH, DIO1, DNPEP, DPP4, DRD1, DRD2, DRD3, DRD5, DUOX2, E2F1, E2F2, ECE1, EDN1, EGF, EGFR, EGLN1, EIF3L, ELANE, ELK1, ENOX1, ENPEP, EP300, ERBB2, ERBB3, ESR1, ESR2, F10, F13A1, F2, F3, F7, FABP1, FABP5, FASLG, FASN, FCER2, FKBP1A, FOLH1, FOS, FTMT, G6PD, GABBR1, GABRA1, GABRA2, GABRA5, GABRA6, GABRB1, GABRB3, GABRE, GABRG3, GADD45A, GAP43, GATM, GBA2, GCAT, GCG, GCH1, GCLM, GFAP, GGT5, GHRHR, GJA1, GLDC, GLIPR2, GLRA1, GLRA3, GLS2, GLUD1, GLUD2, GLYAT, GNMT, GOT2, GPHN, GRIK2, GRIN1, GRIN2C, GRIN3A, GSK3B, GSTA1, GSTA2, GSTM1, GSTM2, GSTM4, GSTO1, GSTP1, GUSB, HAGH, HARS1, HAS2, HEY1, HIF1A, HIRA, HK2, HMGCR, HMOX1, HNF4A, HSD17B1, HSD17B8, HSD3B1, HSF1, HSP90AB1, HSPA5, HSPB1, HTR1A, HTR2A, HTR2C, HTR3A, ICAM1, IFNB1, IFNG, IGF1, IGF1R, IGF2, IGFBP3, IKBKB, IKBKG, IL10, IL2, IL4, IL4R, IL6, INS, INSR, IRF1, IRF3, ITGB2, ITGB3, ITPK1, IVL, JAK1, JUN, KCNA4, KCNMA1, KDR, LARS1, LBP, LCMT1, LCT, LDHA, LPL, LRP1, LRP5, LTA4H, MAN2A1, MAOA, MAOB, MAP1S, MAPK1, MAPK14, MAPK3, MAPK8, MAT1A, MAT2A, MCAT, MCL1, MDM2, ME1, MET, MGAM, MGMT, MGST1, MKI67, MMP1, MMP10, MMP12, MMP2, MMP3, MMP8, MMP9, MMUT, MPO, MT2A, MTTP, MUC1, MYB, MYC, NAGS, NCF1, NCOA2, NDUFS1, NDUFS8, NDUFV1, NF1, NFATC1, NFE2L2, NFKB1, NFS1, NKX3-1, NOS1, NOS2, NOS3, NOX5, NPEPPS, NPL, NPM1, NQO1, NR1I2, NR1I3, NR3C1, NR3C2, NTRK2, NUF2, OAT, OAZ3, ODC1, OLR1, OPRD1, OPRM1, P4HB, PAFAH1B3, PAM, PARP1, PARP4, PBLD, PCCA, PCK1, PCNA, PCOLCE, PCYT1A, PDE3A, PDX1, PFKFB1, PFKFB4, PFKM, PGA4, PGD, PGR, PHOSPHO1, PIK3CG, PIM1, PIPOX, PKIA, PKLR, PLA2G1B, PLA2G2E, PLAT, PLAU, PLG, PLK1, PNP, PON1, POR, PPARA, PPARD, PPARG, PPARGC1B, PPP3CA, PRDX2, PRKACA, PRKCA, PRKCB, PRKCG, PRKCZ, PRSS1, PRSS3, PSMA1, PSMD3, PTEN, PTGER3, PTGES, PTGIS, PTGS1, PTGS2, PTPN6, PYCR1, PYCR2, PYGM, PYY, QRSL1, RAC1, RAD51, RAF1, RASA1, RASGRF1, RASSF1, RASSF5, RB1, RBM45, RBP2, RDH11, RDH13, RDH5, RELA, REN, RHO, RHOA, RNASE1, RUNX1T1, RUNX2, RXRA, RXRB, SCD, SCLY, SDHA, SELE, SELP, SERPINE1, SERTAD3, SFN, SHMT1, SHMT2, SIRT1, SIRT5, SLC22A5, SLC25A10, SLC25A12, SLC25A13, SLC25A29, SLC2A1, SLC2A4, SLC36A1, SLC67A1, SLC6A2, SLC6A4, SLPI, SOAT1, SOD1, SOD2, SPP1, SPR, SRC, STAT1, STAT3, SULT1E1, TBXA2R, TEP1, TFF1, TGFB1, TGFB1I1, TGM3, THBD, TIMP1, TLR2, TNF, TNFRSF1B, TNFSF13B, TOP2A, TP53, TPO, TREH, TRPC3, TRPM2, TRPM5, TXNRD1, TYR, TYRP1, UCP2, UCP3, VCAM1, VCP, VEGFA, WARS1, XDH
Column: Table_5.xlsx-Sheet1-Table_5_The_Chinese_herbs_associated_targets_names
Caption: are listed in Supplementary Table 4. The Chinese herbs associated targets are listed in **Supplementary Table 5**  The Chinese herbs associated targets names  Click here for additional data file

Paper: PMC7069061
